Gene lists read by software from the paper's tables and supplementary files (Rummagene). Names were converted to human gene symbols, whatever the organism studied; row order is not kept.

Genes (7): TP53 USH2A MUC16 PIK3CA GATA3 MAP3K1 NF1
Column: ijms-26-10322.nxml-Table_1-Gene

Paper: PMC12610100
